Gene lists read by software from the paper's tables and supplementary files (Rummagene). Names were converted to human gene symbols, whatever the organism studied; row order is not kept.

Genes (27): MRPL3, MRPL15, MRPL30, MRPL10, MRPL36, MRPL33, MRPL1, MRPL19, MRPL12, MRPL14, MRPL22, MRPL16, MRPL9, MRPL34, MRPL28, MRPL20, MRPL11, MRPL13, MRPL4, MRPL32, MRPL27, MRPL23, MRPL35, MRPL24, MRPL17, MRPL21, MRPL18
Column: mmc1.pdf-0-Gene_alternative_name; mmc2.pdf-5-Gene_alternative_name

Genes (18): MRPL51, MRPL45, MRPL54, MRPL49, MRPL41, MRPL58, MRPL44, MRPL42, MRPL52, MRPL43, MRPL47, MRPL50, MRPL48, MRPL40, MRPL55, MRPL53, MRPL38, MRPL46
Column: mmc1.pdf-3-MRPL37; mmc2.pdf-8-MRPL37

Paper: PMC12081275
